Paper: PMC7164936
Gene lists read by software from the paper's tables and supplementary files (Rummagene). Names were converted to human gene symbols, whatever the organism studied; row order is not kept.

Column: aaz9899_Table_S4.xlsx-Table_S4-Gene_Name
Caption: aaz9899_Table_S4.xlsx
Genes (115): ANKLE2 ARHGAP11A ATRIP BCL11A BCOR BRCA1 BRD4 CAVIN3 CCNT2 CDCA8 CDK11B CDT1 CENPC CENPF CENPT CHAMP1 CIC CNOT3 COIL DHX38 DMAP1 DOT1L FAM76B FBXL19 FOXK2 GTF2I GTF3C2 ILF3 INCENP INO80E JARID2 KAT6A KIF23 KMT2B KRI1 LENG8 LIG3 LMNA LMNB1 LMNB2 MARK2 MCM2 MKI67 MLLT3 MSL1 MSL3 MTA1 MYBBP1A MYBL2 NBN NFIC NIPBL NKX2-4 NOP2 NPM1 NSD2 NUCKS1 NUCLEOLIN NUFIP2 NUMA1 NUP153 ORC1 ORC2 PDS5B PHF8 PKMYT1 POLR1G POLR2A PPP1CA PPP1CB PRC1 PRPF3 RAD54L RANBP2 RB1 RBL1 RBM15B RFC1 RIF1 RPRD2 RREB1 RRM2 SCAF1 SENP6 SETDB1 SKP2 SLBP SLX4IP SMARCA5 SPEN SRRM2 SUV39H1 TCF20 TCOF1 TERF2 TFDP1 TFPT THRAP3 TICRR TOP2B TP53 TPR TPX2 TRIP11 TSHZ1 UBN1 UBN2 WEE1 XRCC1 ZC3H11A ZMYM3 ZMYND8 ZNF462 ZNF609 ZNF644

Column: aaz9899_Table_S5.xlsx-Sheet1-AF9
Caption: aaz9899_Table_S5.xlsx
Genes (98): ATRX BCL11A BCOR BRCA1 BRD4 CCNT2 CDCA8 CDK2 CDT1 CENPC CENPF CENPT CHAMP1 CIC CNOT3 DHX38 DMAP1 DOT1L EZH2 FAM76B FOXK2 GTF2I ILF3 INO80E ITGAM JARID2 KAT6A KDM1A KDM2A KIF23 KMT2B KRI1 LENG8 LIG3 LMNA LMNB1 LMNB2 MARK2 MCM2 MCM6 MKI67 MLLT3 MSL1 MSL3 MTA1 NBN NIPBL NOP2 NPM1 NSD2 NUCKS1 NUCLEOLIN NUFIP2 NUMA1 NUP153 ORC1 ORC2 PDS5B PHF8 POLR1G POLR2A PPP1CA PRC1 PRPF3 RAD54L RB1 RBL1 RBP2 RFC1 RIF1 RPRD2 RREB1 RRM2 SENP6 SETDB1 SKP2 SLBP SMARCA5 SPEN SRRM2 TCF20 TCOF1 TERF2 TFDP1 TFPT TICRR TOP2B TP53 TPR TPX2 UBN1 UBN2 WEE1 XRCC1 ZMYM3 ZNF462 ZNF609 ZNF644
